Gene lists read by software from the paper's tables and supplementary files (Rummagene). Names were converted to human gene symbols, whatever the organism studied; row order is not kept.

Genes (5): CTSK DHODH HDAC6 JAK2 MAPK14
Column: main.nxml-Table_3-Target_Name

Genes (18): ABL1 CASP1 CASP3 CTDSP2 CTSB CTSD CYP19A1 CYP2C19 CYP2C9 DHODH EGFR GRIN2B GSK3B HDAC1 JAK1 KCNH2 SIGMAR1 TNF
Column: mmc3.xlsx-S3-Table_S3_Supporting_literature_evidence_as_therapeutic_targets

Paper: PMC11315141
